Source: Rummagene, which extracts columns of genes from supplementary tables. Genes are given as human symbols even where the study used another organism, and not in the table's order.

Genes (57): TLR6 ALDOC GSTM1 NEU4 ALDH4A1 NDUFA2 MYLK MARS1 CLIC4 ALG11 SLC24A1 ALDH1B1 GSTA1 POU5F1 ADH5 UGT1A1 KMO ST8SIA1 POLA2 EHHADH UGT2A3 CDC14A POLR3C ACTR2 FTH1 LDHA SETD1B MDH2 IFNA1 ALDH9A1 PLCD4 GALNT1 EXTL3 MTR PLA2G4B SUPT4H1 SDHA LPCAT3 RFC4 CYP2C19 UGT2B11 ASS1 UGT1A8 HK3 SERPINB13 RAB39B PARS2 AMT SLAMF1 PLA2G2C LAP3 DAB1 PFKP AMDHD1 CYP2A13 ALDH3A2 LDHAL6A
Column: 41598_2023_49366_MOESM2_ESM.xlsx-Table_S1-Unnamed_26
Caption: patient may respond to radiotherapy. All gene sets can be found in Supplementary Table **S1**  Supplementary Tables

Genes (51): CYP2C8 UGT1A1 CDC14B ITPKA NDUFA3 SERPINB4 CANT1 DDX60 ENO1 GPI GLA UGT2B10 GALT ST3GAL2 RFC5 CBS IDH1 ALDH18A1 IFITM1 PLA2G2A SLAMF9 CAD SUCLG1 ZNF436 ALG8 ALDH3A2 UGT2B11 UGT1A4 TLR7 UGT1A3 DLAT IFNA13 ALDOB DGKQ KCNC1 SUCLA2 PLA2G2F HMGCS1 CHDH PAFAH1B2 GSTA2 UGT1A7 UGT2A3 HEMK1 MARS2 FOXQ1 DOT1L POLR3G ASPA UBE2N PCCB
Column: 41598_2023_49366_MOESM2_ESM.xlsx-Table_S1-Unnamed_27
Caption: patient may respond to radiotherapy. All gene sets can be found in Supplementary Table **S1**  Supplementary Tables

Genes (51): ALOX12 CARS1 ID3 MTMR7 ADH1A ALG2 GNE POLR3F MAT1A WARS2 ALDH5A1 PKM SUCLA2 CDC16 SLAMF8 ACSL5 GATA2 TNC ST3GAL1 UGT1A4 MDH1 KRT4 TLR8 NDUFA1 ITPKB ETNK2 CYP3A7 GSR ACACB AMPD1 ALDH2 IFNA6 CBS ZNHIT1 SAT1 PLA2G2D NSD2 ALDH7A1 GKAP1 UGT2B7 UGT1A1 HIBCH IFIH1 SLC2A1 RNASEH1 UGT2B15 ACER1 CYP2C9 ITPA LCMT1 LYPD6
Column: 41598_2023_49366_MOESM2_ESM.xlsx-Table_S1-Unnamed_28
Caption: patient may respond to radiotherapy. All gene sets can be found in Supplementary Table **S1**  Supplementary Tables

Genes (51): CDC20 SPRR1A AHCYL2 DLD CTH MYH11 RNASEH2A HDC B4GALT5 GSS CD2 GOT2 DPAGT1 ALDH7A1 UGT1A6 GSTA4 UQCRQ TLR9 PLA2G4A CYP3A7 UROD TMEM170B GBE1 ABCC3 ASS1 HERC6 AMPD3 PLPP1 ACOX1 CYP2C9 UGT1A3 EHHADH GFUS SUCLG2 UGT1A1 FMO5 ADH1A PLA2G1B DGKB GATA3 MMUT LPCAT2 NUDT2 ALDH5A1 ITPK1 LAPTM5 NAGS NAGK PFKP IARS1 IFNA21
Column: 41598_2023_49366_MOESM2_ESM.xlsx-Table_S1-Unnamed_29
Caption: patient may respond to radiotherapy. All gene sets can be found in Supplementary Table **S1**  Supplementary Tables

Genes (50): RFT1 ASNS PC CDC23 PIPOX CHIT1 UGT1A10 PLD1 HMGCS2 NME1 DAO UGT2B4 BDH2 CD14 OGDHL IDH3G GSTA4 AKR1B1 DGKG PDLIM1 PLA2G5 CYP2C19 UGT1A1 UGT1A3 SERPINH1 CD48 SAMD9 AMPD2 RRM1 CTH LCMT2 GPX7 PDLIM7 RNASEH2B BPGM PRIM1 UGT1A5 EHHADH UQCRQ PPM1E C1GALT1C1 ASAH1 TARS2 EMX2 IFNA4 SUCLG2 KRT6A KSR2 TLR10 CDIPT
Column: 41598_2023_49366_MOESM2_ESM.xlsx-Table_S1-Unnamed_30
Caption: patient may respond to radiotherapy. All gene sets can be found in Supplementary Table **S1**  Supplementary Tables

Genes (47): GCDH UAP1 UGT1A3 GSTM4 HERC5 LUM CYP2C19 CYP26B1 SORD RRM2 UGT1A8 CYP2A6 PLA2G12A AMD1 SETD1A SEPSECS IFNA8 DMGDH MAT2A PPAT HLA-A RNASEH2C TRMT11 PLPP2 ATP6V1H ACO2 DAO DPM3 GLO1 COX7A2 OXCT2 CD58 GPX6 PCK2 AKR1A1 EHHADH ELAVL4 CDC25A NUPR1 COX15 INPP4B AGR2 NME4 PLA2G12B PRIM2 ACACA ABCA12
Column: 41598_2023_49366_MOESM2_ESM.xlsx-Table_S1-Unnamed_31
Caption: patient may respond to radiotherapy. All gene sets can be found in Supplementary Table **S1**  Supplementary Tables

Genes (45): MTFMT NME5 GRHL3 GCLC HMGCS1 PLCE1 LDHAL6B SPRR3 GSTM4 PSMG1 RENBP AEBP1 HMBS ATP5F1D COPS5 GMPPA PCK1 MPST SMPD1 PLD2 RPA1 STXBP5L ASPA MAOB ACSM2A ALDH7A1 DHRS9 B2M CDC25B UGT1A10 UGT1A7 GUCY2D CYP2C8 PLA2G4B GOT1 NSG1 CYP2A7 DGKA IFNA5 ACSS3 CLEC4A CYP2C19 CD226 GCDH DDOST
Column: 41598_2023_49366_MOESM2_ESM.xlsx-Table_S1-Unnamed_32
Caption: patient may respond to radiotherapy. All gene sets can be found in Supplementary Table **S1**  Supplementary Tables

Genes (42): B4GALT6 UGT1A10 DPYS ACSM5 GPR137C TAP1 TARS1 LHPP RPA2 MGAT4B CNIH1 ICOS CHIA PARP9 ANXA10 ACOX3 PLA2G1B GSTM3 UGT1A8 AOC1 TYRP1 COL3A1 ALDH6A1 LDHA CDC25C PSPH PCCA NIPAL1 PFKP ALDH1B1 POLD4 GSTK1 PLPP3 IFNA7 MAOA NME1 LDHAL6A KMT5C CYP2C8 PTDSS2 CP UGT1A6
Column: 41598_2023_49366_MOESM2_ESM.xlsx-Table_S1-Unnamed_33
Caption: patient may respond to radiotherapy. All gene sets can be found in Supplementary Table **S1**  Supplementary Tables

Genes (40): ICOSLG GPX5 CPS1 NAMPT ATIC UGT1A7 TAT CYP2B6 DARS1 CBR1 LIPC NPL RPA3 IFNA14 PLA2G2F PGM2L1 RALGAPA2 GMPPB SPTLC2 INMT DGAT1 ALG6 ACACB ALDH2 MR1 PIP5K1C ALDH7A1 DCN TYMP GSTM3 DTYMK DTX3L SETD7 L2HGDH ACSL1 PSMA1 DNMT3L CDC26 ATP6V0D2 UGT2A3
Column: 41598_2023_49366_MOESM2_ESM.xlsx-Table_S1-Unnamed_34
Caption: patient may respond to radiotherapy. All gene sets can be found in Supplementary Table **S1**  Supplementary Tables

Genes (35): DPYD NME2 MIF AGL TXNDC12 IFNA16 SAMD9L TDO2 SPTLC1 MAN2A2 HARS2 NID1 UGT1A8 SCNN1G COX7A2L ACACA CDKN1A PIK3C3 PCYT2 UGP2 KLRK1 CDC27 P4HA3 HIBADH UGT1A4 CYP2B6 ACAA1 NDUFS3 ALDH3A1 RPA4 UGT1A6 DGKI GSTM2 ALDH7A1 CTPS1
Column: 41598_2023_49366_MOESM2_ESM.xlsx-Table_S1-Unnamed_35
Caption: patient may respond to radiotherapy. All gene sets can be found in Supplementary Table **S1**  Supplementary Tables

Genes (33): PKLR PSTK ALDH1B1 AKR1A1 CPT2 NAA80 GALK2 SSBP1 LCLAT1 HAAO ANXA7 SMPD3 CDS1 MICA ACAA1 ATP5MC3 ELANE GSTM2 UGT1A5 UGT2A3 MAN1A1 SEC14L1 BHLHE40 UGT1A7 DGUOK NSD3 PIK3C2B IFNA10 EARS2 UMPS CBR3 GPX1 POLA1
Column: 41598_2023_49366_MOESM2_ESM.xlsx-Table_S1-Unnamed_36
Caption: patient may respond to radiotherapy. All gene sets can be found in Supplementary Table **S1**  Supplementary Tables

Genes (31): GATM AGPAT3 EHMT1 GPX2 HSD17B8 ATP6V1C2 MICB QARS1 UGT2A3 IFNA17 HSPA9 CPT1B FBP2 UCK2 AKR1B1 PNMT GPAT3 OXCT2 MAN2A1 ENTPD8 CYP2U1 POLR3C UGT1A4 UGT1A6 PIK3C2G SI UGT2B17 KDSR GFUS KYNU LAMA4
Column: 41598_2023_49366_MOESM2_ESM.xlsx-Table_S1-Unnamed_37
Caption: patient may respond to radiotherapy. All gene sets can be found in Supplementary Table **S1**  Supplementary Tables

Genes (30): GPX3 UGT8 AADAT NME3 ATP5MC2 MGLL POLE2 AGPAT4 LDHAL6A ALDH1A1 HSPA5 RAET1E ACOX1 TK1 SETDB1 IFNB1 PGM1 PFKM MMUT AR PLA2G1B AKR1C2 DCT ST6GAL1 CYP2A13 UGT1A1 EARS2 ALDH2 PIP4K2A UGT2A1
Column: 41598_2023_49366_MOESM2_ESM.xlsx-Table_S1-Unnamed_38
Caption: patient may respond to radiotherapy. All gene sets can be found in Supplementary Table **S1**  Supplementary Tables

Genes (29): MCCC2 EGLN3 OTC GBE1 ECI2 IFNE B4GALT3 LCMT1 PGS1 PFKL TPH2 POLR3G GPAT4 AADAT AKR1C1 RETSAT CYP3A7 POLD1 LTA4H PIK3C2A ASAH2 RAET1G ATP5MC1 TK2 UGT1A4 EPRS1 PKM CMAS IDH2
Column: 41598_2023_49366_MOESM2_ESM.xlsx-Table_S1-Unnamed_39
Caption: patient may respond to radiotherapy. All gene sets can be found in Supplementary Table **S1**  Supplementary Tables

Genes (29): UGT1A3 UGT1A1 FARS2 LDHC RDH12 LYPLA1 IFNW1 ACOT12 GPX4 LGMN BCAT1 POLR3F ATP5PB PGM3 CYP1A1 CRTAM ECI1 TPO ALG5 UPP1 PRODH2 SETD2 ALDH9A1 UGT2B15 PTEN POLD2 UGT1A9 ACMSD PTGES
Column: 41598_2023_49366_MOESM2_ESM.xlsx-Table_S1-Unnamed_40
Caption: patient may respond to radiotherapy. All gene sets can be found in Supplementary Table **S1**  Supplementary Tables

Genes (26): GAPDH POLE IDH1 UGT1A3 ALDH3A2 B4GALT2 MARS1 AUH UGT2A1 ACSL3 PRUNE1 PIP4K2C G6PC2 OAT CADM1 LRAT SETDB2 PNP TH PLA2G1B ATP5F1E CYP1B1 GSTM5 CYP3A7 GNPDA1 GPX5
Column: 41598_2023_49366_MOESM2_ESM.xlsx-Table_S1-Unnamed_41
Caption: patient may respond to radiotherapy. All gene sets can be found in Supplementary Table **S1**  Supplementary Tables

Genes (23): PLOD3 CAD UGT1A10 MGAT5B GPX1 RDH11 OPLAH ENO3 STS XBP1 UGT1A3 ACSL4 CYP3A43 BCAT2 COX5A CKM MINPP1 FAH ADPRM GMPPA IL2 GANC PNPLA3
Column: 41598_2023_49366_MOESM2_ESM.xlsx-Table_S1-Unnamed_42
Caption: patient may respond to radiotherapy. All gene sets can be found in Supplementary Table **S1**  Supplementary Tables

Genes (22): IPPK ALG9 TCIRG1 ACY1 G6PC1 CYP4A22 UGT1A5 PDE4B GCLM IL12A UGT1A8 GPI NSD1 SLA GSTM5 CES1 CDIPT ENO2 CMPK2 PLPP1 BCKDHA UGT2A1
Column: 41598_2023_49366_MOESM2_ESM.xlsx-Table_S1-Unnamed_43
Caption: patient may respond to radiotherapy. All gene sets can be found in Supplementary Table **S1**  Supplementary Tables

Genes (22): DDX39A GGT6 PIK3CA PDE4C UGT1A9 UGT1A10 DGKQ PLPP2 MOGS GMPPB CYP2A6 PGAM4 PIPOX IL12B UQCRHL GPX2 UGP2 SRD5A2 MCCC1 UGT1A7 SAT2 POLR1E
Column: 41598_2023_49366_MOESM2_ESM.xlsx-Table_S1-Unnamed_44
Caption: patient may respond to radiotherapy. All gene sets can be found in Supplementary Table **S1**  Supplementary Tables

Genes (18): SRD5A1 NT5C1A PGM1 AGPAT1 GSTA1 PIK3CB PDE3B ALDH9A1 ADH7 NAT2 HSPE1 ANPEP CYP2A7 FUT8 GPX3 ATP4B UGT1A8 CDS2
Column: 41598_2023_49366_MOESM2_ESM.xlsx-Table_S1-Unnamed_45
Caption: patient may respond to radiotherapy. All gene sets can be found in Supplementary Table **S1**  Supplementary Tables

Genes (17): POLR3A ADH6 UGT1A6 ALDH3A2 PIK3CD DGKB AGPAT2 ACLY GGT7 CYP3A43 MGAT1 PDE4A GPX4 ATP6V1D UGT1A7 CYP4A22 UGT2B10
Column: 41598_2023_49366_MOESM2_ESM.xlsx-Table_S1-Unnamed_46
Caption: patient may respond to radiotherapy. All gene sets can be found in Supplementary Table **S1**  Supplementary Tables

Genes (16): GSTA2 DCTD DGKG GSTA1 CKMT1B PLCG1 LDHB CEL SLC7A11 ATP4A DHRS4 GSTO2 UGT2B7 NUDT2 CYP7B1 CYP4F3
Column: 41598_2023_49366_MOESM2_ESM.xlsx-Table_S1-Unnamed_47
Caption: patient may respond to radiotherapy. All gene sets can be found in Supplementary Table **S1**  Supplementary Tables

Genes (16): PYCR3 SSR1 ATP5F1A UGT1A9 UGT1A6 ALDH3A1 UGT2B4 POLR2B PLCG2 PLPP3 PLA2G4E GMPR2 GGT5 CYP1A1 ALDH1A3 GPAT2
Column: 41598_2023_49366_MOESM2_ESM.xlsx-Table_S1-Unnamed_48
Caption: patient may respond to radiotherapy. All gene sets can be found in Supplementary Table **S1**  Supplementary Tables

Genes (17): MAOB POLR2A ATP5PF CYP1A2 GLA PDE6C AKR1D1 DGKA G6PD PLCZ1 ALDH3B1 LIPF LTC4S GAMT UCK1 UGT1A5 GAA
Column: 41598_2023_49366_MOESM2_ESM.xlsx-Table_S1-Unnamed_49
Caption: patient may respond to radiotherapy. All gene sets can be found in Supplementary Table **S1**  Supplementary Tables

Genes (16): PDE6D GSTA2 PRODH ALDH3B2 ODC1 GPI ADH7 DGKI GGT6 ATP5ME UGT2B17 HSD17B12 GSTK1 DCK PI4KB SQSTM1
Column: 41598_2023_49366_MOESM2_ESM.xlsx-Table_S1-Unnamed_50
Caption: patient may respond to radiotherapy. All gene sets can be found in Supplementary Table **S1**  Supplementary Tables

Genes (15): ADH6 GGT7 AKR1C2 PHOSPHO1 ALDH4A1 PIK3CG MAOA UGT2B10 PDK1 SDHA ALDH9A1 UGT2B15 PDE4D UGT2B17 POLR2D
Column: 41598_2023_49366_MOESM2_ESM.xlsx-Table_S1-Unnamed_51
Caption: patient may respond to radiotherapy. All gene sets can be found in Supplementary Table **S1**  Supplementary Tables

Genes (14): POLR2C AKR1C1 ALDH3A2 PSMC2 UGT2A1 PDE6A UGT2B7 INPP5E LCLAT1 AOX1 UGT2B15 GGT5 CKMT2 ATP6V1A
Column: 41598_2023_49366_MOESM2_ESM.xlsx-Table_S1-Unnamed_52
Caption: patient may respond to radiotherapy. All gene sets can be found in Supplementary Table **S1**  Supplementary Tables

Genes (13): ALDH3A1 PYCR2 HPGDS GALM TAFAZZIN ALDH1A2 ATP6V1E1 CYP1A1 PRIM1 OCRL UCK1 UGT2B4 PRDX1
Column: 41598_2023_49366_MOESM2_ESM.xlsx-Table_S1-Unnamed_53
Caption: patient may respond to radiotherapy. All gene sets can be found in Supplementary Table **S1**  Supplementary Tables

Genes (13): ODC1 PRIM2 CYP3A43 SERP1 ADH7 UGT2B17 UPB1 PLA2G2C UGT1A5 GPAT3 ALDOA COXFA4L2 PI4KA
Column: 41598_2023_49366_MOESM2_ESM.xlsx-Table_S1-Unnamed_54
Caption: patient may respond to radiotherapy. All gene sets can be found in Supplementary Table **S1**  Supplementary Tables

Genes (11): GNPAT GSTK1 PTGDS AK5 CYP1A2 TXNRD2 ATP6V1B2 TRIB3 DLD DHRS4L2 UGT2B15
Column: 41598_2023_49366_MOESM2_ESM.xlsx-Table_S1-Unnamed_55
Caption: patient may respond to radiotherapy. All gene sets can be found in Supplementary Table **S1**  Supplementary Tables

Genes (10): LPCAT4 NFIL3 CYP1B1 CMPK1 RDH16 ATP6V1B1 CYP2A6 PLA2G2D DLAT GMPR
Column: 41598_2023_49366_MOESM2_ESM.xlsx-Table_S1-Unnamed_56
Caption: patient may respond to radiotherapy. All gene sets can be found in Supplementary Table **S1**  Supplementary Tables

Genes (10): POLR3K ATP6V1C1 ALDOB PLA2G12A ADH6 PLA2G4E NME5 UGT1A9 CYP2A7 HMGCS1
Column: 41598_2023_49366_MOESM2_ESM.xlsx-Table_S1-Unnamed_57
Caption: patient may respond to radiotherapy. All gene sets can be found in Supplementary Table **S1**  Supplementary Tables

Genes (10): GOT1 ADH7 RRM2B ATP6V0C GPAT4 PDE7B UGT2A1 RDH5 G6PC2 TBXAS1
Column: 41598_2023_49366_MOESM2_ESM.xlsx-Table_S1-Unnamed_58
Caption: patient may respond to radiotherapy. All gene sets can be found in Supplementary Table **S1**  Supplementary Tables

Genes (9): CHKA COX10 ALDH1A3 PDE5A CYP1A2 LDHA TPI1 UGT2B10 PNP
Column: 41598_2023_49366_MOESM2_ESM.xlsx-Table_S1-Unnamed_59
Caption: patient may respond to radiotherapy. All gene sets can be found in Supplementary Table **S1**  Supplementary Tables

Genes (9): UGT2B7 G6PC1 ELOVL6 PLPP1 POLR1B ADH6 COX8A ALDH3B1 POLD4
Column: 41598_2023_49366_MOESM2_ESM.xlsx-Table_S1-Unnamed_60
Caption: patient may respond to radiotherapy. All gene sets can be found in Supplementary Table **S1**  Supplementary Tables

Genes (9): PGM1 PLPP2 PNPLA4 GUCY1A2 UGT2A1 UPP2 ALDH3B2 COX7C ASNS
Column: 41598_2023_49366_MOESM2_ESM.xlsx-Table_S1-Unnamed_61
Caption: patient may respond to radiotherapy. All gene sets can be found in Supplementary Table **S1**  Supplementary Tables

Genes (9): PSMD14 FHIT GPI CTPS2 CYP3A43 UGT2B4 ALDH1A3 SDHD LYPLA2
Column: 41598_2023_49366_MOESM2_ESM.xlsx-Table_S1-Unnamed_62
Caption: patient may respond to radiotherapy. All gene sets can be found in Supplementary Table **S1**  Supplementary Tables

Genes (8): ADCY3 UGT2B17 UGT1A9 PLA2G2C PSMA4 SDHB ALDH3B1 POLR2J2
Column: 41598_2023_49366_MOESM2_ESM.xlsx-Table_S1-Unnamed_63
Caption: patient may respond to radiotherapy. All gene sets can be found in Supplementary Table **S1**  Supplementary Tables

Genes (8): UGT2B15 ALDH3B2 SDHC DHDH CDA ADCY2 PPA1 AGPAT1
Column: 41598_2023_49366_MOESM2_ESM.xlsx-Table_S1-Unnamed_64
Caption: patient may respond to radiotherapy. All gene sets can be found in Supplementary Table **S1**  Supplementary Tables

Genes (7): NT5M CYP3A43 ATP6V1G3 HPRT1 PLA2G2D GSTO2 ADCY1
Column: 41598_2023_49366_MOESM2_ESM.xlsx-Table_S1-Unnamed_65
Caption: patient may respond to radiotherapy. All gene sets can be found in Supplementary Table **S1**  Supplementary Tables

Genes (7): COX7B DUT POLA1 LPCAT2 AURKA UGT2B10 UGT1A9
Column: 41598_2023_49366_MOESM2_ESM.xlsx-Table_S1-Unnamed_66
Caption: patient may respond to radiotherapy. All gene sets can be found in Supplementary Table **S1**  Supplementary Tables

Genes (7): PLA2G12A PDE3A HMGCR COX7A1 POLR3H GSTO2 UGT2B7
Column: 41598_2023_49366_MOESM2_ESM.xlsx-Table_S1-Unnamed_67
Caption: patient may respond to radiotherapy. All gene sets can be found in Supplementary Table **S1**  Supplementary Tables

Genes (7): UCKL1 AGPAT2 GAPDH PDE2A COX7A2 UGT2B10 UGT2B4
Column: 41598_2023_49366_MOESM2_ESM.xlsx-Table_S1-Unnamed_68
Caption: patient may respond to radiotherapy. All gene sets can be found in Supplementary Table **S1**  Supplementary Tables

Genes (7): PLD1 PDE1C UGT2B17 UGT2B7 DHFR COX6C POLR2J3
Column: 41598_2023_49366_MOESM2_ESM.xlsx-Table_S1-Unnamed_69
Caption: patient may respond to radiotherapy. All gene sets can be found in Supplementary Table **S1**  Supplementary Tables

Genes (7): CHKB UGT2B4 POLR1A ADSS1 UGT2B15 DHCR7 COX17
Column: 41598_2023_49366_MOESM2_ESM.xlsx-Table_S1-Unnamed_70
Caption: patient may respond to radiotherapy. All gene sets can be found in Supplementary Table **S1**  Supplementary Tables

Genes (6): ATP5F1B UGT2B17 IMMT PISD POLR3B ADA
Column: 41598_2023_49366_MOESM2_ESM.xlsx-Table_S1-Unnamed_71
Caption: patient may respond to radiotherapy. All gene sets can be found in Supplementary Table **S1**  Supplementary Tables

Genes (6): PLD2 ENTPD4 UCHL5 ENTPD8 UGT2B15 COX6B1
Column: 41598_2023_49366_MOESM2_ESM.xlsx-Table_S1-Unnamed_72
Caption: patient may respond to radiotherapy. All gene sets can be found in Supplementary Table **S1**  Supplementary Tables

Genes (5): PCYT1B ATP5F1C POLE2 ITPA YKT6
Column: 41598_2023_49366_MOESM2_ESM.xlsx-Table_S1-Unnamed_73
Caption: patient may respond to radiotherapy. All gene sets can be found in Supplementary Table **S1**  Supplementary Tables

Genes (5): ATP6V1F PDE9A LCAT SQLE POLE4
Column: 41598_2023_49366_MOESM2_ESM.xlsx-Table_S1-Unnamed_75
Caption: patient may respond to radiotherapy. All gene sets can be found in Supplementary Table **S1**  Supplementary Tables

Genes (5): CRLS1 RRM1 COX7B2 PDE1B IGFBP5
Column: 41598_2023_49366_MOESM2_ESM.xlsx-Table_S1-Unnamed_76
Caption: patient may respond to radiotherapy. All gene sets can be found in Supplementary Table **S1**  Supplementary Tables

Genes (5): NUDT9 IFI30 RRM2 ATP6V0A2 GPD2
Column: 41598_2023_49366_MOESM2_ESM.xlsx-Table_S1-Unnamed_77
Caption: patient may respond to radiotherapy. All gene sets can be found in Supplementary Table **S1**  Supplementary Tables

Paper: PMC10716140 (part 2 of 2)
